Source: Rummagene, which extracts columns of genes from supplementary tables. Genes are given as human symbols even where the study used another organism, and not in the table's order.

Genes (15): CAD, FBXW7, RAC3, KDM6A, CLCN4, THOC2, STXBP1, PIK3CA, HDAC8, FOXG1, PXDN, CASK, H3-3B, PDHA1, NKX6-2
Column: jamanetwopen-e2018109.nxml--Gene
Caption: received a new primary molecular genetic diagnosis by genome sequencing during the study period (**Table 1**)  16 Primary Diagnostic Variants Identified by Genome Sequencing in 15 Study ParticipantsRAC3HDAC8H3F3BCASKPDHA1KDM6AFBXW7STXBP1NKX6-2THOC2CLCN4PIK3CACADFOXG1PXDN

Paper: PMC7509619
